Source: Rummagene, which extracts columns of genes from supplementary tables. Genes are given as human symbols even where the study used another organism, and not in the table's order.

Genes (170): ABCA1, ABCG1, ABTB2, ACACA, ACSL1, ACSL3, ACSL4, ACVRL1, ADIPOR2, ADM, ADPGK, AFF2, AHCYL2, AKNA, ALDOC, ALKAL2, ANKRD29, APEX2, APOC1, ARHGAP15, ARL4C, ARRDC3, ASAP2, B9D1, BMF, BRWD3, BUB1B, C1orf54, CACNB1, CBR3, CD14, CD180, CD226, CD244, CD82, CDC42EP4, CDCA7L, CENPV, CIP2A, CISD2, CLEC4E, COL11A2, COQ2, CPNE2, CTDSPL, CUEDC1, CXCL16, CXCR4, DAP, DAPK2, DHCR7, EEPD1, EIF2B2, ELOVL5, EPN1, FADS1, FADS2, FAR2, FASN, FDFT1, FIG4, FLVCR2, FOXD2, FUT4, GBP2, GBP4, GIMAP8, GLUL, GNE, GPR82, GRAMD1C, HHEX, HIP1, HK2, HMGCR, HMGCS1, HSPA1B, IKBIP, IL10RA, IL1B, INSIG1, IQSEC1, IRF2BP2, ITLN1, KCNMA1, KCTD15, KIF11, KIF3C, KLHDC8B, KLHL5, LDLR, LGALS8, LGALS9B, LGALS9C, LPCAT3, LPIN1, LRP4, LRP8, MARCHF1, MCU, ME1, METTL9, MID1IP1, MMAB, MVK, MYLIP, NAGK, NFATC3, NIBAN1, NRIP1, OAF, OGG1, P2RY13, PGM2L1, PHKA1, PIK3CD, PIK3IP1, PIM2, PKD2L1, PKIG, PKP4, PLCB1, PNPLA3, PRNP, PTGER2, PTGS1, PTK2, PTPRJ, RAB20, RAB32, RARA, RASA3, RDH11, RETREG1, RNF125, RNF145, RRAS2, SATB1, SCD, SDC3, SLC23A2, SLC25A35, SLC29A1, SLC45A3, SLC6A12, SLCO4C1, SMAP2, SMPDL3A, SPAST, SREBF1, STARD4, STK38L, TLR4, TMEM135, TMEM156, TMEM41B, TNFSF10, TNS1, TP53INP1, TSC22D3, TSPAN14, TSPAN5, TUBA1A, UBE2D1, UTRN, UVRAG, VWF, YPEL2, ZBTB20, ZNF507
Column: 41418_2020_652_MOESM7_ESM.xlsx-T09-Gene
Caption: with T09 rather than coculturing with ACs, followed by stimulation with Th2 cytokines (Fig. **3**)  Supplementary Table 3

Genes (173): ABCG2, ADAM15, ADD3, ADPGK, AGPAT4, AKAP5, ALDH1A2, ALOX15, AMPD2, ANPEP, ANXA11, ANXA4, AP1B1, APEX1, APOL4, AQP3, AQP9, ARHGAP26, ATXN1, BATF3, BCL2L11, BCL7A, BIN2, BMP6, C17orf58, CASP7, CCL13, CCL17, CCL22, CCL28, CCNH, CD1B, CD1C, CD209, CD300LB, CD40, CD86, CH25H, CHCHD7, CHI3L2, CHMP4C, CISH, CITED2, CKLF, CLEC4A, CLNS1A, CRB2, CREG2, CRHR2, CTNNAL1, CTNS, CTSC, CYP27B1, CYSLTR1, DACT1, DCUN1D3, DHRS11, DNASE1L3, EEA1, EFNA1, EMB, ENPP2, EPB41L2, EPN2, EPS15, EPS8, ERI1, ETV3, FAR2, FCER2, FCGR2B, FCHO1, FGD2, FGL2, FKBP5, FOXC1, FST, GALNT18, GAS6, GASK1A, GGTA1, GPSM1, HLA-DQA1, HOMER2, HSPH1, IL1RN, IL4I1, ITGAM, JADE1, JAG1, LHFPL6, LIMA1, LRRC8C, MAN1A1, MAN2A1, MAOA, MAP2K6, MCOLN2, MDH1, MRC1, MYCL, MYORG, NDFIP2, NEK6, NFATC2, NIBAN2, NIPAL1, NR4A3, OGFRL1, OLFML3, PALLD, PAM, PARM1, PARP8, PCSK5, PFKP, PIK3R1, PIK3R6, PKD2, PKNOX1, PLCB1, PLXNA2, PODXL, PPARG, PPFIBP1, PPP1R3B, PTGER2, PTGS1, PXYLP1, QSOX1, RAP1A, RGS16, SCARF1, SCIMP, SEPTIN7, SH3BGRL2, SHPK, SIGLEC10, SIGLEC12, SLA, SLAMF1, SLC26A6, SLC50A1, SLC7A8, SMAD7, SNAI3, SOCS1, SORT1, SPINT2, SPRED2, ST6GAL1, SUSD4, SYT6, TAX1BP3, TGFBI, TGM2, THBD, TJP2, TLE1, TMEM130, TMEM273, TMT1B, TNFRSF11A, TRAF1, TRAF5, TSPAN7, UGP2, VSIG10L, WFS1, WNT5B, XKR3, ZNF124, ZNF704
Column: 41418_2020_652_MOESM6_ESM.xlsx-IL-4-Gene
Caption: To test our hypothesis that efferocytosis-induced LXR activation potentiates expression of Th**2**  Supplementary Table 2

Genes (5): ALOX15, CIITA, IL1RN, LILRB1, XXYLT1
Column: 41418_2020_652_MOESM9_ESM.xlsx-Fig_3E-Gene
Caption: stimulation with IL-4 or IL-13 alone upregulated the expression of many analogous genes including ALOX1**5**  Supplementary Table 5

Genes (19): ALDH1A2, CCL13, CCL17, CCL18, CCL22, CD209, CH25H, CHCHD7, CISH, CTSC, FGL2, MAOA, MRC1, PARM1, SCIMP, SOCS1, SPINT2, TGM2, TSPAN7
Column: 41418_2020_652_MOESM8_ESM.xlsx-M2_genes-Gene
Caption: cytokines (Fig. 3a). Consistent with previously reported transcriptional profiles of human AAMs, stimulation with IL-**4**  Supplementary Table 4

Genes (32): ALDH1A2, ALOX15, CD1C, CD209, CHCHD7, CISH, CTNNAL1, CTSC, CYP27B1, EPB41L2, ERI1, FAR2, FGL2, HOMER2, HSPG2, MAOA, MRC1, MYCL, NIPAL1, PARM1, PFKP, PLXNA2, SCIMP, SLAMF1, SLC15A2, SPINT2, TGM2, TMEM130, TRAF1, TSPAN7, WFS1, XKR3
Column: 41418_2020_652_MOESM5_ESM.xlsx-IL-13-Gene
Caption: 3a. Consistent with previously reported transcriptional profiles of human AAMs, stimulation with IL-4 or IL-**1**  Supplementary Table 1

Paper: PMC8027700
